Paper: PMC10888887 (part 3 of 4)
Gene lists read by software from the paper's tables and supplementary files (Rummagene). Names were converted to human gene symbols, whatever the organism studied; row order is not kept.

Column: media-3.xlsx-naive_cytotoxic-Cluster-Unnamed_0
Genes (231): A1BG, ACAA1, ACD, ACTN1, ADD1, AGA, AGPAT1, AK3, AK5, AKNA, AKTIP, ALKBH2, ANKRA2, ANXA2R, AP1M1, APBA2, APBB1, ARL3, ATP5PD, BBC3, BBIP1, BCL11B, C11orf21, C6orf136, CAMK4, CAP1, CARS1, CCAR1, CCDC57, CCDC66, CCR7, CCT2, CCT5, CD151, CD3E, CD55, CD8A, CD8B, CD96, CDPF1, CENPV, CGRRF1, CIAO2B, CIAPIN1, CITED4, CLMB, CNIH4, COA4, COQ10B, COQ5, COQ7, COX7A2L, CPA5, CPNE2, CRLF3, CSKMT, CYB561D2, DAXX, DENND1C, DGKA, DIDO1, DNAJC8, DYNLL2, EEF1G, EEFSEC, ENY2, EPHX2, EWSR1, EXOSC5, EXOSC9, FBL, FBLN5, FBXO32, G3BP1, GADD45GIP1, GALNT2, GCDH, GGA1, GID8, GPR18, GRAP, GRAP2, GRPEL1, GTF2B, HEMK1, HOOK2, HSD17B8, IDH3G, IGSF8, IPCEF1, IRF2, ITK, JMJD6, JMJD8, KIAA1191, KRT10, LDLRAP1, LEF1, LEO1, LEPROTL1, LGALS3BP, LINS1, LSM5, LSR, LTA, MALSU1, METTL21A, METTL3, MID1IP1, MIF4GD, MKRN1, MLLT6, MLXIP, MPV17, MRPL17, MRPS15, MRPS23, MRPS26, MRPS34, MT1X, MTFP1, MTLN, MTRFR, MX2, MYC, NDFIP1, NELL2, NFE2L2, NMRK1, NOA1, NONO, NOSIP, NT5C3B, NUBP1, OLFM2, OXNAD1, PADI4, PAG1, PASK, PAXX, PCED1B, PCSK1N, PDCL3, PET117, PGGHG, PIGT, PIK3CD, PIK3IP1, PLEKHB1, PMM1, PPCS, PPP3CB, PPP6R2, PRAF2, PRKAR1B, PRKCA, PRMT9, PRPF40A, PSD4, PTP4A1, PUS3, RAB33A, RASSF5, RGL4, RNF115, RNF138, RNF166, RNMT, RPA1, RPUSD4, RRP1, RRS1, S100B, SAE1, SART1, SCML4, SCNM1, SEC63, SERGEF, SGF29, SH3BP2, SH3YL1, SIRPG, SLC25A45, SLC7A6, SMIM11, SMPD1, SNRK, SNRPN, SOD1, SPNS3, SPOUT1, SRPRA, STAT1, STK4, STMN3, SUPT3H, SYNRG, TAF6, TBCB, TCEA3, TCF7, TGFBR2, THEM6, TIMM17A, TMED3, TMEM187, TMEM71, TMEM87A, TOMM40, TOP1MT, TRABD2A, TRAP1, TRAPPC4, TRAT1, TUBA1C, U2AF1L4, UBE2J2, UBE2N, USP11, VRK3, WDR46, WDR82, YDJC, ZC3HAV1, ZNF264, ZNF331, ZNF414, ZNF493, ZNF580, ZNF90

Column: media-3.xlsx-naive_t-Cluster-Unnamed_0
Genes (406): AARSD1, ABHD14B, ABLIM1, ABRAXAS1, ACAP2, ACAT1, ACD, ACTN1, ADD3, ADK, ADPRM, ADTRP, AIG1, AK5, AKTIP, ALG12, ALKBH6, AMDHD2, ANXA2R, APBA2, APBB1, API5, ARF3, ARF4, ARHGAP45, ARHGAP9, ARHGEF1, ARL2BP, ARL6IP1, ARL8B, ATP1A1, ATP2B1, B4GALT7, BBC3, BCAS4, BCKDHB, BCKDK, BCL11B, BEX5, BFAR, BLOC1S2, BLOC1S4, BNIP3, BSDC1, BTG2, C19orf12, C1orf35, CAMK4, CARS2, CBLL1, CBX1, CBX5, CCDC124, CCNQ, CCR7, CD27, CD3E, CD3G, CD4, CD40LG, CD6, CDC37L1, CDK10, CDKN2AIP, CENPK, CHI3L2, CHMP3, CHMP7, CIAO2A, CISH, CLPTM1, CMTM8, CNBP, CNN2, CNOT2, COA1, COA3, COPS3, COPS4, CPQ, CRELD2, CRLF3, CWC27, CYB561D2, CYBC1, CYLD, CYTIP, DBP, DCK, DCPH1, DDX1, DDX54, DGCR2, DHX15, DNAJB1, DNAJB2, DNAJB9, DNAJC19, EEF1G, EI24, EIF1B, EIF2B2, EIF4A2, EIF4EBP2, ELAC2, ELAVL1, EML4, ENO2, EPHX2, ERI3, ETFRF1, EXOC3, EXOC4, EXOSC9, FAM107B, FBRS, FBXL12, FBXO25, FBXO34, FBXO44, FCMR, FEZ2, FHIT, FKBP11, FKBP3, FKBP4, FLAD1, FLOT1, GFUS, GHITM, GIMAP1, GIMAP2, GIMAP4, GIMAP6, GNPAT, GPN3, GPR18, GRAP, GRAP2, GSS, GSTM3, GYG1, GZMK, H2AJ, HAPLN3, HAX1, HIRIP3, HNRNPUL1, HRAS, HSBP1L1, HSD17B8, HSPA5, IDH3G, IDI1, IGSF8, IL16, IL23A, IL27RA, IMP3, ING5, IPCEF1, ITK, ITM2A, JUNB, KAT5, KIN, KLHDC2, KLHL20, KRR1, LAGE3, LASP1, LAT, LDLRAP1, LEF1, LEPROTL1, LGALS3BP, LINS1, LMBR1L, LPAR6, LTA, LY9, LYRM7, LYSMD2, MAD1L1, MAF1, MAGOH, MAL, MANF, MBP, METTL17, METTL18, METTL5, METTL9, MFNG, MKRN2, MLF2, MPPE1, MRPL17, MRPL24, MRPL40, MRPL42, MSL3, MSRB1, MX1, MYG1, MZF1, NDUFS7, NDUFV2, NELFE, NFE2L2, NKIRAS2, NMT2, NOP56, NPRL2, NR1H2, NR2C2AP, NSFL1C, NT5C3B, NTMT1, NUMB, NUP62, OARD1, OCIAD2, OGFR, OLFM2, OTULINL, OXA1L, OXNAD1, P4HTM, PABIR1, PCED1B, PCMTD2, PCSK1N, PDCD5, PDCD6IP, PET117, PGS1, PHF11, PIGH, PIK3CD, PIK3IP1, PIM2, PINX1, PIP4P2, PLA2G12A, PLEKHB1, PMM1, PNPLA8, POLR1H, POLR3H, PPM1K, PPP1R3E, PPP1R7, PPP1R8, PRDM2, PRDX3, PRKAR1B, PRKCA, PRKCSH, PRKD2, PRMT2, PRPF31, PRPF38B, PRPS1, PRR4, PSMB7, PSMD13, PSMD14, PSME3IP1, PTRH1, PUS1, RAB29, RAB4A, RAB4B, RAB8A, RABEPK, RABL2B, RASAL3, RASSF3, RASSF5, RBL2, RBM8A, RBMS1, RCN2, RETREG1, RGS19, RLIG1, RNF138, RNF139, RNF141, RNF216, RNF26, RNF6, RPP25L, RRP8, RSBN1, RSRC1, RSRC2, RTF1, RTF2, S1PR4, SAE1, SAMSN1, SARAF, SARNP, SDF2L1, SDR39U1, SELENOM, SEPTIN9, SF3A2, SF3A3, SH2B1, SH2D3A, SH3YL1, SHISAL2A, SHOC2, SIRPG, SLA2, SLC16A3, SLC25A38, SLC25A45, SLC2A3, SLC2A4RG, SLC7A6, SMAP2, SMARCE1, SMIM7, SMN2, SMNDC1, SMPD1, SNRK, SNRNP200, SOCS1, SOCS3, SP140L, SPART, SPOCK2, SQOR, SSNA1, SSR4, STAU1, STMN3, STX16, SUCLG1, SUSD3, SYNJ2BP, SYTL1, TARDBP, TBC1D4, TC2N, TCEA3, TCEAL3, TCF7, TCP1, TDP2, TEN1, THAP1, THAP3, THAP7, TIMM17B, TM2D3, TM7SF2, TMC6, TMC8, TMEM11, TMEM123, TMEM248, TMEM263, TMEM63A, TMIGD2, TMX1, TNFAIP8, TNFRSF25, TRABD2A, TRAP1, TRMU, TSG101, TSLIG3C, TSNAX, TSSC4, TXNL4A, TYSND1, UBA1, UBE2J1, UBL3, UFD1, UPP1, USE1, USO1, USP4, VAMP7, VAPB, VDAC1, VPS26C, WDR6, XTBD1, YDJC, YIPF4, ZC3H11A, ZFAND2B, ZMAT2, ZMYM2, ZNF276, ZNF331, ZNF444, ZNF775

Column: media-3.xlsx-regulatory_t-Cluster-Unnamed_0
Genes (922): AATF, ABCG1, ABHD13, ABHD3, ABT1, ABTB1, ACADS, ACAT2, ACO2, ACOT8, ACTR10, ACTR1B, ACTR2, ACTR3, ADH5, ADI1, ADK, ADPRS, ADTRP, AIP, AKAP17A, AKIRIN1, AKTIP, ALDH16A1, ALDH9A1, ALDOC, ALG12, ALG13, ALG3, ALG8, ANAPC5, ANKH, ANKRD12, ANXA11, ANXA5, ANXA7, AP1G2, AP5M1, AP5Z1, APBB1, APH1A, APOL3, ARAF, ARF5, ARHGAP1, ARHGAP15, ARHGAP25, ARHGAP27, ARHGAP45, ARHGAP9, ARHGDIA, ARHGDIB, ARHGEF1, ARID4A, ARID5A, ARID5B, ARL3, ARMC6, ARPC4, ARRDC1, ARRDC2, ARV1, ASF1A, ASNSD1, ATF1, ATG4D, ATP1A1, ATP6V1D, ATP6V1E1, ATP6V1H, ATPAF1, ATXN3, AUP1, B3GAT3, B4GALT3, B9D2, BABAM1, BABAM2, BACC1, BAD, BAG5, BATF, BAX, BAZ1A, BBIP1, BCAS2, BECN1, BHLHE40, BIN1, BIN2, BIN3, BLCAP, BOLA1, BORCS7, BRMS1, BTG2, BTN3A2, BUD23, BUD31, BZW2, C18orf32, C1orf122, C6orf136, C9orf78, CAB39, CALHM2, CAMK4, CANX, CAPN1, CAPN2, CAPNS1, CAPZA2, CAPZB, CARHSP1, CASP1, CASP8, CBFA2T2, CBFB, CBLL1, CCDC12, CCDC137, CCDC167, CCDC28A, CCDC66, CCM2, CCNQ, CCR10, CCT2, CD2, CD28, CD320, CD3D, CD3E, CD4, CD40LG, CD44, CD47, CD5, CD58, CD6, CD96, CDC25B, CDC42EP3, CDC42SE1, CDK2AP2, CDKN1B, CDS2, CELF1, CENPH, CENPT, CEPT1, CFDP1, CHERP, CHKB, CHMP1A, CHMP2A, CIAO2B, CISH, CITED2, CLDND1, CLEC2D, CLK3, CMPK1, CMTM7, CMTM8, CNN2, CNOT7, CNPPD1, COMMD2, COMMD7, COMTD1, COPS6, COQ10B, CORO1A, CORO7, COX6A1, CPNE2, CPQ, CPSF7, CPTP, CRBN, CREB3, CREBL2, CREM, CRIP2, CRLF3, CRLS1, CRTAP, CRYL1, CSDE1, CSK, CSRNP1, CTDSP2, CTSA, CWC25, CXCR3, CXCR4, CYB561D2, CYB5B, CYTH2, CYTIP, DAPK3, DARS1, DCAF15, DCAF8, DCK, DCTD, DCTN3, DCXR, DDX19A, DDX19B, DDX27, DEDD2, DEF6, DENND10, DENND1C, DERA, DERL1, DHRS12, DHRS7, DLD, DMAC2, DNAJB1, DNAJB2, DNAJB9, DNASE2, DOHH, DOK2, DPM2, DPP3, DPP7, DRC2, DUSP11, DUSP12, DVL2, DXO, DYNC1LI1, DYNLT3, ECH1, ECHDC2, EEF1G, EEIG1, EGLN1, EHD1, EID3, EIF2B4, EIF2D, EIF2S1, EIF4A3, EIF4B, EIF4E2, EIPR1, EMC10, EMC3, EMC6, ENO2, ENOPH1, EPS8L2, ERN1, ERP44, ETS1, EVL, EZR, FAM110A, FAM177A1, FAM89B, FARS2, FARSA, FBH1, FBXL15, FBXO32, FBXO44, FBXW5, FCMR, FDFT1, FHL1, FIP1L1, FKBP4, FKBP8, FNBP4, FNTA, FOXP1, FUT7, FXYD7, FYB1, GABARAPL1, GALM, GALT, GATA3, GBP2, GBP5, GCH1, GDI1, GFER, GFUS, GHITM, GIMAP2, GIMAP4, GIMAP6, GIPC1, GLMP, GLRX, GLRX3, GLTP, GMIP, GMPPA, GNAI3, GNB5, GOLGA7, GOLPH3, GON4L, GOPC, GPATCH8, GPI, GPR108, GPR171, GPS1, GPS2, GPSM3, GRAP2, GRK6, GRWD1, GSDMD, GSTM3, GSTT1, GTF3C5, GTPBP8, GYG1, H1-4, H2AX, HAPLN3, HCCS, HDAC10, HDAC3, HDDC3, HDHD2, HDHD3, HEBP2, HERPUD2, HEXB, HEXIM1, HGS, HIBADH, HIBCH, HINT2, HK1, HLA-A, HMCES, HMGCL, HMOX2, HNRNPA2B1, HNRNPD, HNRNPDL, HNRNPF, HOXB2, HPCAL1, HRAS, HSF1, HSPA1A, HTATIP2, IDH3A, IDI1, IER2, IFNAR2, IFRD1, IFT20, IGSF8, IK, IL10RA, IL16, IL23A, IL27RA, IL2RG, IL6R, INAFM1, ING2, ING5, INO80E, INPP4B, INPP5K, IPCEF1, IRF3, ISCA1, ISCU, ISOC1, ITFG1, ITGB1, ITK, IVNS1ABP, JAML, JOSD2, JUNB, JUND, KARS1, KATNA1, KCNAB2, KDELR1, KHDC4, KIF2A, KLC1, KLF3, KLHL22, KRI1, KRT10, KTI12, LAIR2, LAPTM5, LAT, LCK, LCMT1, LDHA, LEMD2, LENG1, LEPROTL1, LETMD1, LHPP, LIAS, LIMS1, LITAF, LMF2, LPAR6, LPXN, LRCH4, LRP10, LSM14A, LSR, LTA, LTBP4, LY6E, LYPLA2, LYRM4, LYSMD2, M6PR, MAD1L1, MAEA, MAGED1, MAGEH1, MAGOHB, MAL, MAP2K3, MAP4K1, MAP4K2, MAP7D1, MAPK13, MAPK1IP1L, MAPRE1, MARCHF2, MAT2B, MCMBP, MCRIP2, MCUB, MCUR1, MDFIC, MEAF6, MECP2, MEI1, MEPCE, MESD, MFGE8, MFNG, MFSD11, MGST2, MICU2, MIIP, MIS12, MKKS, MLF2, MLX, MMP24OS, MOB2, MPG, MPRIP, MRM3, MRPL22, MRPL4, MRPL46, MRPL49, MRPL50, MRPL9, MRPS18A, MRPS9, MSL3, MT1F, MTCH1, MTFP1, MTFR1L, MTHFD2, MVP, MX1, MYG1, MYL12A, MYO1G, NAAA, NABP2, NANS, NAP1L4, NBR1, NCF4, NCK2, NCOR1, NDE1, NDEL1, NDRG1, NDRG3, NDUFA10, NDUFAF8, NECAP2, NELL2, NFU1, NFYC, NGDN, NHERF1, NINJ2, NKTR, NME4, NMI, NMT2, NOC4L, NOP58, NOSIP, NR1H2, NSMCE3, NSMCE4A, NSUN5, NTMT1, NUBP2, NUCB1, NUDT9, NUP160, NUP54, NXT1, OAS1, OGDH, OLFM2, OPTN, ORAI1, ORMDL1, ORMDL2, OSER1, OSTM1, OTUB1, OTUD5, OXCT1, P2RY10, P2RY8, PABPN1, PACSIN2, PAF1, PANK2, PAPSS1, PASK, PBXIP1, PCED1B, PCGF5, PCID2, PCMT1, PDCD2, PDHB, PDK2, PDLIM2, PEPD, PEX19, PFKL, PFKP, PFN1, PGRMC2, PGS1, PHB2, PHF19, PI16, PIAS1, PIGS, PIH1D1, PIK3IP1, PIM1, PIM2, PIM3, PIP4P1, PITHD1, PITPNC1, PKN1, PLEKHB1, PLEKHF1, PLGRKT, PLK3, PLPBP, PMAIP1, PMM1, PMVK, PNMA1, POLE4, POLR1H, POLR2E, POLR2I, POLRMT, POP4, POP5, POR, PPAN, PPHLN1, PPP1CA, PPP1CC, PPP1R11, PPP1R18, PPP1R35, PPP1R8, PPP2CA, PPP2R5A, PPP4C, PPP4R2, PPP6C, PRAF2, PRELID3B, PRKD2, PRNP, PRPSAP2, PRR14, PSENEN, PSMA6, PSMB4, PSMC4, PSMD12, PSMD8, PSTPIP1, PTGER2, PTGER4, PTPN7, PUF60, PYHIN1, R3HDM4, RAB14, RAB18, RAB1A, RAB27A, RAB33A, RAB35, RAB6A, RAB7A, RABEP2, RABGGTA, RAC2, RAD9A, RALB, RANBP3, RAP1A, RARS1, RARS2, RASA3, RASSF3, RASSF5, RASSF7, RBBP6, RBM23, RBM42, RCAN3, RCBTB2, RCE1, RCSD1, REEP5, REPIN1, REXO2, RGS1, RGS14, RHBDD2, RHOG, RHOT2, RINL, RIOX2, RNF11, RNF126, RNF149, RNF166, RNF167, RNF214, RNF26, RNF44, RNPS1, RO60, RORA, RPA2, RPP30, RPS6KB2, RRS1, RSRC2, RSRP1, RTN3, RUVBL1, RUVBL2, RXRB, S1PR4, SAAL1, SAC3D1, SAMSN1, SAR1B, SBDS, SCAMP3, SDF2, SEC14L1, SEC22C, SECISBP2, SELENOM, SELL, SELPLG, SEPTIN1, SEPTIN9, SERINC1, SF3A2, SF3B1, SF3B4, SH2D2A, SH2D3A, SH3BP1, SH3GL1, SH3KBP1, SHISA5, SHKBP1, SIAH2, SIGIRR, SIGMAR1, SIRAL2, SIRPG, SIRT6, SIRT7, SIT1, SKAP1, SLA, SLAMF6, SLC16A3, SLC25A33, SLC2A3, SLC2A4RG, SLC35B1, SLC3A2, SLC41A3, SLC52A2, SLC66A3, SLU7, SMAD2, SMAP1, SMARCA4, SMN2, SMYD2, SNAP47, SNAPC5, SNAPIN, SNRNP25, SNRNP40, SNRNP48, SNRPN, SNU13, SNX1, SNX12, SNX20, SOCS1, SOCS3, SORBS3, SP110, SPATC1L, SPG7, SPOCK2, SPPL2A, SPSB3, SRP19, SRSF2, ST3GAL1, ST6GALNAC6, STN1, STX5, SURF4, SUSD3, SYTL1, TAF7, TAGAP, TANK, TAP1, TARBP2, TBC1D10C, TBC1D17, TBC1D4, TBCC, TBL3, TC2N, TCEA3, TCEAL4, TCIRG1, TECR, TENT5C, TFG, TFPT, THAP2, THEM4, THEM6, THOC3, THOC6, THUMPD1, THYN1, TIFA, TIGIT, TIMCC, TIMM17B, TIMM29, TIPE2, TLE5, TLK1, TLNRD1, TMBIM1, TMED3, TMED4, TMEM106C, TMEM115, TMEM123, TMEM204, TMEM243, TMEM43, TMEM50B, TMEM63A, TMEM9B, TMUB1, TNFAIP3, TNFAIP8, TNFRSF1B, TNFRSF25, TNIK, TNIP1, TOB1, TOM1, TOMM40, TOP1, TOR1A, TPM4, TRADD, TRAF1, TRAF3IP3, TRAPPC5, TREX1, TRIB2, TRIM11, TRIM14, TRIM22, TRIM69, TRMU, TRPC4AP, TSC22D4, TSEN54, TSLIG3C, TSPYL1, TSR2, TTC32, TUBA4A, TUBB, TUBGCP2, TXLNG, TXNDC11, TXNDC12, TXNDC15, TXNL1, TYW3, UAP1, UBA5, UBALD1, UBAP1, UBASH3A, UBE2D2, UBE2V2, UBL3, UBL4A, UBQLN2, UBXN11, UCHL3, UCP2, UGP2, ULK3, UMAD1, UNC45A, UQCRC2, USB1, USP10, USP14, USP20, USP39, USP8, UTP18, UXS1, VAMP2, VCF1, VMA22, VMP1, VPS28, VPS45, VPS51, WAS, WASHC3, WBP2, WDR1, WDR54, WIPF1, WRAP73, XAB2, XRN1, YIPF3, YIPF5, YJU2, YPEL3, YPEL5, YWHAH, ZAP70, ZBP1, ZBTB1, ZBTB25, ZDHHC6, ZNF101, ZNF146, ZNF274, ZNF326, ZNF428, ZNF444, ZNF524, ZNF688, ZNF75A, ZNHIT2, ZNRD2, ZRSR2

Column: media-5.xlsx-PIP-Unnamed_0; media-5.xlsx-ESS-Unnamed_0; media-5.xlsx-Expression-Unnamed_0
Genes (31): ADGRG1, APBA2, CD160, CD28, CD36, CD40LG, CD93, CLEC4E, DTHD1, FCRL6, FGFBP2, FPR2, GASK1B, KLRC1, KLRC2, KLRC3, LEF1, PRKCQ, PTGDR, PTGDS, RNASE2, S1PR5, SAMD3, SH2D1A, SLC8A1, THEMIS, TMIGD2, TNFRSF25, TPSAB1, TPSB2, XCL1

Column: media-5.xlsx-ABCs-Cluster-Unnamed_0
Genes (228): ACSF3, ADAM28, ADK, AEBP2, AKAP17A, AKT2, AMFR, ANKRD44, ANKRD49, ANKZF1, ARB2A, ARHGAP25, ARL14EP, ARL16, ATAD2B, ATXN2, BABAM2, BLOC1S4, BRWD3, BTN3A1, C19orf25, CCDC57, CCNL2, CCS, CD37, CD82, CDK11A, CENATAC, CFAP97, CHKB, CIB1, CLK3, COIL, CPT1A, CREBZF, CRLF3, CSNK1G2, CYFIP2, CYTH4, DCAF11, DENND1C, DGKD, DMAC2L, DPF2, ECD, EEIG1, EGLN2, ELK4, ERAP2, EXOC3, EXOG, EXOSC6, FBRS, FBXO21, FBXW4, FLOT2, GMIP, GNB5, GOLGA8A, GOLGA8B, GON4L, GPSM3, GRPEL1, GTF2E2, HEXD, HIVEP2, HMBOX1, HTT, IFT57, IGFLR1, IKBKB, IL16, ING3, ING4, INPP5D, IRAK4, ISCA1, ITFG2, ITPR1, ITSN2, JADE2, KANSL2, KAT7, KDM4C, KIN, KLHL36, KMT2B, KPNA5, LBH, LUC7L, MARCHF9, MARF1, MBD5, MCPH1, MED19, MED23, MGA, MIF4GD, MLLT6, NDUFAF4, NFATC2, NFX1, NLRC3, NLRC5, NOTCH2, OXLD1, PACS1, PAN3, PARP15, PBX2, PCMTD2, PDLIM2, PHF1, PHYKPL, PIGC, PIKFYVE, PLEKHA3, POC1B, POLD4, POU2F2, PPM1K, PPP1R16B, PREPL, PREX1, PRKX, PRPF18, PRPF3, PUS7L, PWWP2A, R3HDM4, RALGPS2, RBM48, RELA, RERE, REXO1, RHBDF2, RIPOR2, RMP64, RNF138, RNF44, RRP15, S100PBP, SCAF4, SDR39U1, SEC22C, SENP7, SETD5, SFT2D2, SGSM3, SHPRH, SIRAL2, SLAMF6, SLC25A26, SMAD3, SMIM29, SNTB2, SP140L, SP4, SPRTN, SPTAN1, STK16, STK26, STRADA, STX17, STX7, SUPV3L1, TAF7, TATDN1, TBC1D22A, THAP12, THAP7, TIA1, TIMM10B, TMC8, TMEM134, TOB2, TRAF5, TRAPPC10, TRAPPC2, TRAPPC6A, TRIM44, TRMT1, TRMT11, TSC22D4, TSPYL1, TTC14, TTC17, TZMP1, UBXN7, UNC119, USE1, USF3, USP24, USP28, USP4, USP9Y, UTY, UVRAG, VAV3, VHL, VPS13A, WDFY1, WDR11, XPA, YBEY, YJU2B, YPEL3, YTHDC2, ZBED5, ZBTB24, ZBTB25, ZCCHC10, ZDHHC24, ZNF107, ZNF224, ZNF335, ZNF37A, ZNF431, ZNF480, ZNF506, ZNF581, ZNF652, ZNF708, ZNF721, ZNF75A, ZNF766, ZNF770, ZNF830

Column: media-5.xlsx-Cycling-Cluster-Unnamed_0
Genes (1342): AAK1, ABHD14A, ABHD14B, ABI1, ABTB1, ACAA2, ACAP2, ACAT1, ACSF3, ACTN4, ACTR10, ACTR1B, ADAR, ADCY7, ADD3, ADIPOR1, ADIPOR2, ADISSP, ADK, ADNP, ADNP2, ADPGK, ADRB2, AFF1, AGGF1, AGPAT2, AGTPBP1, AGTRAP, AHI1, AIP, AK3, AKAP11, AKAP8L, AKR1A1, AKR7A2, AKT1, AKT2, AKT3, ALDH9A1, AMFR, AMZ2, ANAPC13, ANKIB1, ANKRD10, ANKRD13A, ANKRD13D, ANKRD36, ANKRD49, ANKZF1, AP1B1, AP1G1, AP1M1, AP1S2, AP2A1, AP3B1, AP5M1, APC, APIP, APMAP, APTX, ARB2A, ARFGEF1, ARHGAP26, ARHGAP4, ARHGEF2, ARHGEF7, ARID1A, ARID2, ARID4A, ARID4B, ARIH1, ARL14EP, ARL16, ARL2, ARL2BP, ARL6IP1, ARL6IP4, ARL6IP6, ARL8A, ARPC1B, ARRDC1, ASB8, ASCC2, ASXL2, ATAD1, ATAD2B, ATF1, ATF2, ATF6B, ATG16L2, ATG4B, ATL3, ATP6V1H, ATP9B, ATXN2, ATXN3, AVL9, AZIN1, B3GAT3, BABAM1, BABAM2, BAX, BAZ2B, BBC3, BBIP1, BBX, BCAP29, BCKDHA, BCL10, BCL2L13, BCL6, BCL7C, BECN1, BHLHE41, BICD2, BLCAP, BLOC1S1, BLTP2, BLTP3B, BMAL1, BORCS7, BRD1, BRD3, BRD4, BRWD3, BSDC1, BSG, BTAF1, BTF3L4, BTN3A1, BUD31, C14orf119, C15orf61, C18orf32, C19orf25, C1orf122, C1orf52, C21orf91, C3orf38, C5orf24, C9orf72, CA5B, CABIN1, CALCOCO2, CAMLG, CAMTA1, CAPN7, CAPNS1, CARD19, CARD8, CARS2, CASK, CASP1, CASP8AP2, CBFB, CBL, CBLL1, CCDC174, CCDC28A, CCDC57, CCDC82, CCDC88B, CCDC91, CCNB1IP1, CCNK, CCNL2, CCNT2, CCNY, CCZ1, CD151, CD2AP, CD58, CDC16, CDC40, CDC73, CDIPT, CDK11A, CDK17, CDK5RAP1, CDK5RAP2, CDK5RAP3, CDK9, CDKN2AIP, CDKN2D, CDS2, CEBPD, CEBPG, CEBPZOS, CENATAC, CEP57, CEP63, CERK, CERS2, CERS6, CFAP36, CFDP1, CFP, CGGBP1, CHCHD5, CHD3, CHD6, CHFR, CHIC2, CHKB, CHMP2A, CHMP3, CHRAC1, CHURC1, CIAO2A, CISD3, CITED2, CITED4, CLASP2, CLEC4E, CLK3, CLN3, CLSTN1, CMC2, CMIP, CMPK1, CMTM3, CMTM7, CNDP2, CNIH1, CNIH4, CNOT4, CNOT8, CNPY3, CNST, CNTRL, COA5, COIL, COMMD2, COMMD4, COMMD7, COMMD9, COQ10B, COX19, COX8A, CPQ, CPSF7, CPT1A, CPVL, CRBN, CREB1, CREBBP, CRK, CRLF3, CRTC3, CSNK1G2, CSNK2A2, CTBP2, CTBS, CTDSP1, CTDSP2, CTDSPL2, CTSA, CTSZ, CUEDC2, CUL4A, CUL5, CWC22, CWC25, CXorf38, CYB5R1, CYB5R3, CYB5R4, CYSTM1, CZIB, DCAF11, DCAF16, DCAF7, DCAF8, DCK, DCP1A, DCTN4, DCTN6, DCUN1D1, DDA1, DDB2, DDRGK1, DDX42, DDX50, DDX60L, DEDD2, DEGS1, DENND1B, DENND6A, DGCR6L, DHPS, DHX29, DHX36, DHX40, DIAPH2, DIDO1, DLG1, DMAC2L, DMTF1, DMXL2, DNAJB2, DNAJC4, DNPEP, DPEP2, DPF2, DPP7, DPP8, DR1, DTD1, DUSP1, DUSP10, DUSP11, DUSP23, DYNC1I2, DYNC1LI2, DYNLL1, DYNLRB1, DYRK1A, DYRK2, EAPP, ECD, ECH1, ECI1, EDEM3, EFCAB14, EFR3A, EGLN2, EID2, EIF1, EIF4EBP2, ELF1, ELF2, ELK3, ELK4, ELMO1, ELOVL1, ELOVL5, EMC3, ENSA, ENTPD4, EP300, EP400, EPC2, EPM2AIP1, EPN1, EPS15, ERAP2, ERBIN, ERCC1, ERCC6L2, EREG, ERO1A, ESCO1, ESYT2, ETHE1, ETS2, ETV6, EXOC3, EXOC4, EXOC5, EXOC7, EXOG, EXOSC6, F8A1, FAAP20, FAF1, FAM111A, FAM13B, FAM162A, FAM177A1, FAM204A, FAM217B, FAM50A, FAM76A, FAM76B, FAM91A1, FAR1, FASTK, FBRS, FBXL15, FBXL3, FBXO11, FBXO21, FBXO3, FBXO33, FBXW11, FBXW2, FBXW4, FBXW5, FEM1B, FIBP, FLI1, FLNA, FLOT2, FMC1, FMR1, FNIP1, FNTA, FOXJ3, FOXN2, FOXO1, FRA10AC1, FRYL, FUOM, FYRD1, FYTTD1, GAK, GALC, GALNT11, GAPVD1, GATAD1, GCLM, GDI1, GET3, GFUS, GGA1, GID8, GIGYF2, GIMAP2, GINM1, GIT2, GLB1, GLOD4, GLTP, GLUD1, GMCL1, GMEB1, GMFB, GMIP, GMPR2, GNPAT, GNPTAB, GNPTG, GOLGA7, GOLM2, GON4L, GOSR1, GPATCH2L, GPATCH8, GPBP1L1, GPR108, GPX4, GRAMD1A, GRHPR, GRIPAP1, GRN, GSDMD, GSK3A, GSK3B, GSTK1, GTF2E2, GUSB, H1-10, H2AJ, H3-3B, HACD4, HADHB, HAGH, HAUS2, HAUS3, HCK, HDDC3, HEBP2, HERC1, HERC4, HERPUD2, HEXA, HEXB, HEXD, HGSNAT, HIPK1, HIPK3, HK1, HLA-F, HMBOX1, HMGN2, HMGN4, HMGXB4, HMOX1, HPGD, HPS1, HPS3, HPS4, HSBP1, HSD17B11, HSF1, HTATIP2, HTT, HYCC2, ICE2, IDH3B, IDH3G, IDS, IFI16, IFNGR2, IFT20, IGBP1, IGF2R, IGFLR1, IKBKB, IKZF5, IL10RB, IL13RA1, IL17RA, IL4R, ILK, ING3, ING4, ING5, INO80D, INPP4A, INPP5D, INTS11, IP6K1, IP6K2, IPO7, IRAK4, IREB2, IRF2BPL, IRF9, ITCH, ITFG1, ITGAM, IWS1, JADE1, JAZF1, JMJD6, JOSD2, JUND, KANSL2, KAT6A, KAT7, KBTBD2, KCMF1, KCNAB2, KDM3B, KDM4C, KDSR, KIAA0319L, KIAA1143, KIDINS220, KIF13B, KIF5B, KIN, KLC1, KLF10, KLHDC2, KLHL36, KMT2B, KMT2C, KMT5B, KPNA1, KPNA6, KRCC1, KRI1, KYNU, LAMTOR2, LAMTOR3, LAMTOR4, LARP4B, LAT2, LATS1, LCOR, LCP2, LENG1, LENG8, LETMD1, LGALS3BP, LGALS8, LIX1L, LNPEP, LNPK, LONP2, LPP, LPXN, LRBA, LRCH4, LRPAP1, LUZP1, LY6E, LYRM1, LYRM2, LYSMD2, LYSMD3, LZIC, MAN2B1, MAP1LC3B, MAP2K1, MAP2K3, MAP2K7, MAP3K1, MAP3K3, MAP3K5, MAP4K5, MAPK1, MAPK14, MAPK1IP1L, MAPK6, MAPK9, MARCHF1, MARCHF5, MARCHF7, MARCKSL1, MARF1, MARK2, MARK3, MAX, MCPH1, MCRIP1, MCUB, MEA1, MECP2, MED13, MED15, MED21, MED23, MED28, MED31, MED4, MEF2D, MEGF9, METTL16, METTL9, MEX3C, MFGE8, MFHAS1, MFSD11, MGA, MGMT, MIB2, MICU1, MICU2, MID1IP1, MIDEAS, MIEN1, MIER1, MIF4GD, MIGA1, MINDY2, MIS18BP1, MITD1, MKNK1, MKRN1, MLF2, MLLT10, MLX, MLXIP, MMGT1, MOB2, MON2, MPPE1, MPRIP, MPZL3, MRFAP1, MRFAP1L1, MS4A4A, MSH3, MSL1, MSL2, MSL3, MTF2, MTHFD2, MTHFS, MTLN, MTMR14, MTMR6, MTR, MTREX, MTRFR, MYL6, MYO1F, MYO9A, MYSM1, NAA16, NAA20, NAA35, NAIP, NBDY, NBEAL1, NBN, NBR1, NCBP2AS2, NCF1, NCKAP1L, NCOA1, NCOA2, NCSTN, NDEL1, NDFIP1, NDUFA1, NDUFB2, NDUFB5, NDUFS4, NDUFV1, NDUFV3, NEK7, NEMF, NENF, NF1, NFATC3, NFE2L2, NFIL3, NFKB2, NFKBIB, NFU1, NFX1, NGRN, NHLRC3, NICOL1, NIN, NINJ1, NIPSNAP2, NISCH, NLRC5, NLRP1, NME3, NMI, NMRAL1, NMT1, NNT, NOAZFP, NPAT, NPEPPS, NPIPB5, NPTN, NR1D2, NR1H2, NR4A1, NRBF2, NRDE2, NSL1, NSMAF, NSMCE1, NSRP1, NTAN1, NUCB1, NUDT1, NUDT16L1, NUDT3, NUMA1, NUP107, NUP153, NUP160, NUP214, NUP54, NUP58, NXF1, OARD1, OAZ1, OGFR, OPA1, ORAI3, OSER1, OSGEP, OTUD5, OTULINL, OXLD1, OXR1, P2RY8, PACS1, PAF1, PAIP1, PAIP2, PAN3, PANK2, PANK3, PARL, PAXX, PBX2, PCF11, PCGF5, PCIF1, PCOLCE2, PDCD10, PDE12, PDE3B, PDE7A, PDPK1, PDS5A, PDS5B, PDXDC1, PEPD, PER1, PEX16, PEX39, PFKL, PFKP, PGGT1B, PHACTR4, PHC2, PHC3, PHF10, PHF11, PHF3, PHKB, PHLDA3, PHTF2, PHYH, PHYKPL, PIAS1, PIBF1, PIEZO1, PIGBOS1, PIGC, PIGT, PIK3C2A, PIK3C3, PIK3CA, PIK3CD, PIK3R5, PIKFYVE, PILRB, PKN2, PLCB2, PLCL2, PLEKHA1, PLEKHA3, PLEKHM2, PLIN2, PLIN3, PLP2, PLPBP, PNKP, PNPLA2, POC1B, POGK, POGZ, POLE4, POLK, POLR2G, POLR3GL, POM121, POR, PPARG, PPCS, PPDPF, PPIL2, PPIL4, PPM1A, PPM1B, PPP1CB, PPP1R11, PPP2R2D, PPP2R3C, PPP2R5A, PPP2R5E, PPP3CB, PPP3R1, PPP6C, PPP6R2, PPP6R3, PPTC7, PPWD1, PREPL, PREX1, PRKAA1, PRKACA, PRKAG1, PRKAG2, PRKCA, PRKCSH, PRKX, PRMT9, PRORP, PRPF18, PRPF3, PRR14L, PRXL2C, PSD4, PSEN1, PSENEN, PSME3IP1, PSMG2, PSTPIP1, PTAR1, PTEN, PTMS, PTOV1, PTPMT1, PTPRA, PTPRJ, PTRHD1, PUM2, PWWP2A, PYM1, PYROXD1, QRICH1, R3HDM2, R3HDM4, RAB11A, RAB11B, RAB14, RAB18, RAB1A, RAB22A, RAB32, RAB3GAP1, RAB3GAP2, RAB4A, RAB5A, RAD23A, RAF1, RALGDS, RANBP6, RAP1GDS1, RAP2C, RARS2, RASSF1, RB1CC1, RBCK1, RBM22, RBM23, RBM26, RBM48, RBM7, RBMS1, RBMX2, RC3H2, RCOR3, RDX, RECQL, RELA, RELB, RELL1, RERE, RETREG2, RETREG3, REV1, REXO1, RFFL, RFLNB, RFTN1, RFXANK, RGS10, RHBDD2, RHBDF2, RHEB, RHOG, RHOT2, RICTOR, RING1, RIOK3, RIPK2, RLF, RMND5A, RMP64, RNF11, RNF114, RNF138, RNF139, RNF145, RNF169, RNF187, RNF216, RNF220, RNF38, RNF4, RNF41, RNF44, RNF6, RNFT1, RNH1, RNPC3, RNPEP, RNPEPL1, RPN1, RPRD2, RPS6KA5, RPS6KB1, RRAGA, RREB1, RSBN1, RSBN1L, RSRC1, RXRA, RYBP, RYK, S100PBP, SAMD1, SAMD4B, SAMHD1, SAP18, SAP30BP, SCAF4, SCAF8, SCAMP1, SCAND1, SCAPER, SCNM1, SDAD1, SDF2, SDHAF2, SDR39U1, SEC16A, SEC22B, SEC22C, SECISBP2L, SELENOF, SELENOW, SENP5, SENP6, SENP7, SEPHS2, SERF2, SERTAD2, SETD2, SETD5, SETX, SF3A1, SF3A2, SF3B4, SFT2D2, SGSM3, SGTB, SH3GLB2, SHARPIN, SHISA5, SHKBP1, SHPRH, SIK3, SIKE1, SIN3A, SIPA1, SIRAL2, SIRT2, SIRT7, SKIC3, SLC12A6, SLC16A7, SLC25A26, SLC25A36, SLC2A4RG, SLC30A7, SLC31A1, SLC31A2, SLC35E1, SLC3A2, SLC66A2, SLC66A3, SLC6A6, SLC71A1, SLC8A1, SLCO3A1, SLFN11, SLK, SLMAP, SMAD2, SMAD3, SMAD4, SMARCC2, SMC5, SMC6, SMG7, SMIM10L1, SMIM19, SMIM20, SMIM29, SMIM7, SMURF2, SNAPC5, SNTB2, SNW1, SNX1, SNX13, SNX14, SNX17, SORL1, SP1, SP140L, SPAG9, SPG11, SPPL2A, SPPL3, SPRTN, SPRY1, SPSB3, SPTLC1, SPTLC2, SPTSSA, SQSTM1, SRA1, SSH2, STARD3NL, STAT3, STAT5B, STAT6, STIM1, STK16, STK17B, STK26, STK38, STMN1, STN1, STRADA, STRN, STX10, STX11, STX12, STX16, STX17, STX5, STX8, STXBP3, SUCLG2, SUCO, SUGP2, SUMF2, SUMO3, SUN2, SUPT20H, SURF2, SVBP, SYF2, SYS1, TAB2, TADA3, TAF1, TAF10, TAF3, TAF7, TAMALIN, TAOK1, TAP2, TAPBP, TASOR2, TATDN1, TBC1D22A, TBC1D5, TBK1, TBL1X, TCEAL8, TCIRG1, TENT4B, TES, TEX264, TGIF1, THAP11, THAP12, THAP5, THAP7, TIA1, TIAL1, TIMM10B, TIMP2, TINF2, TLK2, TM2D1, TM2D3, TMEM106B, TMEM131, TMEM141, TMEM167B, TMEM170A, TMEM170B, TMEM18, TMEM181, TMEM203, TMEM205, TMEM245, TMEM259, TMEM41B, TMEM71, TMEM9B, TMUB2, TMX3, TNFRSF14, TNFRSF1A, TNFSF12, TNIP1, TNKS2, TNRC6A, TNRC6C, TOM1, TP53I13, TPGS1, TRAPPC2, TRAPPC6A, TREM1, TRIAP1, TRIM14, TRIM33, TRIM4, TRIM44, TRIM56, TRMT1, TRMT11, TRNAU1AP, TRPC4AP, TSG101, TSLIG1, TSPYL4, TSSC4, TTC17, TTC19, TTC39C, TTF1, TUG1, TUSC2, TUT4, TWF2, TZMP1, UBA3, UBA6, UBE2D1, UBE2E1, UBE2Q2, UBE2R2, UBE2Z, UBE3C, UBE4A, UBLCP1, UBQLN2, UBR1, UBR2, UBR4, UBXN1, UBXN2A, UBXN7, UGGT1, UIMC1, UNC13D, UPF3B, UPK3BL1, UQCR11, USE1, USF2, USF3, USP10, USP11, USP24, USP25, USP3, USP33, USP4, UTY, UVRAG, UXS1, VAMP2, VAMP3, VAMP4, VAT1, VAV3, VCPIP1, VEZF1, VEZT, VGLL4, VIRMA, VKORC1, VMA22, VPS13A, VPS13B, VPS13D, VPS26A, VPS26B, VPS28, VPS29, VPS36, VPS41, VPS4B, VRK3, VTI1A, WASHC1, WASHC2A, WASHC2C, WASHC3, WBP1, WDFY1, WDFY2, WDR11, WDR48, WHAMM, WIPF2, WSB1, XAF1, XPA, XPC, YBEY, YIPF3, YIPF4, YJU2B, YLPM1, YTHDC2, YTHDF1, YTHDF2, YWHAH, YY1AP1, ZBED11, ZBED5, ZBTB11, ZBTB24, ZBTB35, ZBTB4, ZBTB44, ZC3H13, ZC3H6, ZCCHC10, ZCRB1, ZDHHC12, ZDHHC2, ZDHHC20, ZDHHC24, ZDHHC3, ZDHHC6, ZFAND1, ZFAND2B, ZFAND3, ZFPM1, ZFTRAF1, ZKSCAN1, ZMYM5, ZMYND11, ZNF107, ZNF148, ZNF224, ZNF24, ZNF274, ZNF277, ZNF280D, ZNF32, ZNF335, ZNF394, ZNF410, ZNF431, ZNF480, ZNF506, ZNF518A, ZNF609, ZNF639, ZNF644, ZNF652, ZNF708, ZNF75A, ZNF766, ZNF770, ZNF800, ZNF83, ZNF830, ZNF91, ZNRF2, ZRANB1, ZRSR2, ZSWIM7, ZZEF1
